Paper: PMC13753672 (part 10 of 61)
Source: Rummagene, which extracts columns of genes from supplementary tables. Genes are given as human symbols even where the study used another organism, and not in the table's order.

Column: PTR-40-6154-s001.xlsx-Sheet1-Unnamed_26
Genes (1775): PSMB10, GNB5, RAPSN, EFHD2, SEMA3F, KIFC3, HYAL2, RIN3, NIPAL1, SLC25A39, GPC1, VPS37C, RHOC, RANGRF, DET1, ALAD, COG8, TM2D1, NCDN, ERF, SLC17A5, YJEFN3, THNSL1, GBA1, NPC2, TMEM185B, KXD1, MRPL14, FARS2, SLC35B2, ARF5, AKR1A1, ACOT11, ACAD10, PNPLA2, USP3, WBP2, BAX, RAB34, TMEM121, CTIF, MEAK7, ACACB, SFT2D3, ACP3, NAA80, RNF167, SPATA20, MRPL34, TBKBP1, GAL3ST2, SKI, MARCKSL1, PPM1M, SPSB2, LGALS3, UBE2G2, GCAT, APOD, RING1, SOD3, TG, URM1, CD63, CYB561D2, MAP1LC3A, MGLL, NIPAL3, KLHDC3, IMP3, CRISPLD2, SAC3D1, RAB31, B3GNT9, COA5, EML3, SIDT2, APH1B, ATP6V0E2, TMEM222, LASP1, H4C9, TXNDC16, PRCP, RFTN2, MED28, BRI3, PRKD2, PCBP2, EI24, INTS5, NDUFC2, ANKRD46, CTSA, CAPN11, PTGDS, LRP11, EN1, OXLD1, EIF6, RAB5IF, ENGASE, S100A16, SUSD1, PPP1R3C, PRDX2, CACFD1, GABARAPL1, KHK, MARCHF3, NDUFV1, NPDC1, ENTREP3, PHETA2, NR2F6, PEX2, SARAF, SH3BGRL3, UFSP1, GPR84, GTPBP6, ERRFI1, TNXB, ASGR1, KTI12, TBC1D17, LBP, MMP9, TIMM17B, NIPSNAP3B, SMIM40, RPS29, HID1, COQ8B, MYDGF, PSMG4, TMEM160, MTFR1L, P4HB, DNAJC30, DACT3, TOMM6, PMEPA1, BMF, GALK1, PRUNE1, KANK3, RPS16, NDUFA7, CERS1, SYT13, TMEM17, CMTM7, DCXR, LRFN4, TOM1, BAG6, NUDT19, SERF2, NUDT6, GPC3, GIT1, ROMO1, NBL1, MPST, DHDDS, BORCS5, LMF1, CXXC5, LARS2, ZFYVE21, FRAS1, FKRP, PRDX5, PTPA, FRAT2, SPATA2L, PCDHGA10, ERI3, INAVA, SLC52A2, ASNSD1, LIMD2, VPS37D, LMCD1, RPS20, CUL7, PXMP2, ASB3, FAM110A, TMEM106C, NDUFA11, S1PR2, BRF2, RGMA, TEX261, WDR25, NDUFS7, DHX34, GORASP1, SCAP, PML, CDKL1, HEXB, EEF2, MIB2, CDPF1, LOXL1, PKIG, BAMBI, RPS5, FOXS1, TNNI2, OBSL1, PPP1R13L, PCDHGB6, KLF16, VMAC, CHCHD10, AGPAT4, COL3A1, AAR2, FBXW4, BLVRB, KLF11, GALNT10, TAPBP, COPRS, SLC39A11, SIVA1, SLC11A2, FBXO31, SEMA7A, CMTR2, IER5L, CAMKMT, TESK1, EBPL, MARCHF10, PDK2, GMPR, YIPF1, COX7A2L, RBM42, SLC35D4, LRRC14, TMEM37, RER1, NAGK, HSD3B7, NEU1, SARDH, VHL, ATP8A2, SCAMP4, SLC35A1, FKBP8, SGK1, PLET1, BLOC1S3, ZBED5, CYB561A3, LIMS2, ZDHHC7, F8A1, HEXA, MACROD1, ARSA, NUDT8, UFC1, MIMS2, EPN1, RASA4, CAVIN3, OSGEP, DNAJA4, INF2, TRAM1L1, MFSD1, ITGB5, TBCB, NPEPL1, TGM2, ANXA11, PCDHGB4, BRK1, ADAMTSL2, NHLRC4, GJC2, TIMM22, PCDHB13, RDM1, MVD, NDUFB5, TMEM185A, TSEN54, CARD19, GTPBP1, SPSB1, CARD14, CENPB, HTRA3, COL17A1, ARMC6, PAFAH1B3, CLN6, JAM3, TMC6, NDUFA9, NUDT7, PLEKHG5, NAGLU, APRT, TMEM41A, TMEM192, SCRN2, SLC35D2, MYD88, SNX21, ATP6V1F, CTU1, MRPL11, SPNS1, PPP1R14B, SSR2, DDX28, RPP25L, RAB29, SWSAP1, KISS1R, FAM221B, DOC2A, SOCS1, WDR89, ARMC5, ISCA1, CHPF2, TMBIM6, TMEM115, PIANP, PHOSPHO1, EGLN2, USB1, COQ8A, VNN1, OSBP2, GTPBP3, SORT1, GPATCH3, PTDSS2, SERP2, LSM10, H2BC8, DCAF4, COPG2, ITGB2, RAB43, ACADS, GET3, SSTR5, GAS1, PRR7, TRADD, ABHD12, RNASE1, PARD6B, RPS21, PLPPR2, FNDC10, SLC50A1, DNASE2, PCCB, UQCRFS1, PTOV1, NDUFB2, NHERF2, CALHM5, PCDHB8, MOSPD3, TRIM29, PCDHGA1, RACK1, MPV17L, IRF2BPL, GPR88, ROM1, NENF, LAMP2, SERINC3, NTN5, PER1, ALG1, ADAM11, BOLA1, MGMT, NFATC4, SPG21, ALOXE3, GSN, FOXD1, NATD1, PLBD2, LRRC41, MFAP4, AGPAT2, GYG1, PPP2R5A, SLC61A1, LMAN2, SYNPO, COA3, H2AC18, ACSF3, TIGD5, ITM2C, TSPAN6, DCAF11, ABCB9, APC2, EBI3, SLC35A4, TRAPPC6A, ANPEP, PIGV, SF3B5, SNTA1, ACSBG1, DUSP23, DCHS1, PIH1D1, CHPF, SMOC2, PLPP7, FIZ1, COX4I1, UPP2, SLC33A2, ATG101, EBP, DDB1, MARCHF2, GASK1A, SMPD1, EMC10, WNT6, CST3, ALAS1, H6PD, EMB, ARHGEF19, SLC46A3, SDHC, ENDOG, AKIRIN1, ATP5MC2, AP1B1, MED25, TNR, LGALS7, OPN1SW, IMMP2L, CLBA1, ENHO, FAM234A, FAU, WDR81, GPR149, SLC29A1, SLC27A1, CTSO, MKNK2, CRYL1, EHMT2, PPP2R5B, WLS, CERS5, CDC42EP4, ACY3, SNX15, ATP6V0B, DBP, BAHD1, VPS11, ANGEL1, TVP23B, RAB33B, CUTC, RRAD, ZFAND3, CASTOR2, FAM107A, LEMD2, EMP3, TSC22D1, PEX16, CHRNB1, C1QTNF12, PELO, FAM117A, WDTC1, CSAD, MFAP5, CYB5R5, BCL10, ACOT8, NDRG1, FAM180A, PLIN3, TMEM86A, TOMM20, CORO1B, RNF122, RBCK1, RAB9A, CREB3L1, FBLN5, PARS2, VPS35L, DNAJC4, MRPL9, EPHB6, PINK1, SH2D3C, ZPBP, CHMP1A, BOK, SDF2, CTSW, PIP5K1C, SLC25A23, DGKZ, GALNT4, FZD2, RNFT1, FZD8, ARL4A, SLC20A1, TMBIM1, FAM174A, ISLR, MARCHF9, GGT5, TSSC4, IGSF8, SLC12A9, ELOF1, BCKDHA, RTN4R, CX3CL1, SLC36A2, RNF139, CRIP1, SELENOM, SH3BP2, ORAI3, APH1A, DMTN, AVPI1, CDIPT, LTBR, STK17B, MGST2, COL18A1, CTDSP2, ZSWIM8, RPLP2, SLC71A2, MINDY1, ACY1, GPR20, ST3GAL3, TMEM109, SMIM7, LRRC28, FBXW9, DAPK3, NEURL2, PGAM2, FTH1, KRT8, GNG10, TADA1, TENT5B, CDK2AP2, SUOX, AJUBA, MAT2B, RPLP1, TAF6L, COQ9, PGAP3, CAPN1, ZMAT5, RAB11FIP5, GSTA5, EEIG1, BST2, USH1G, COMMD4, NT5DC2, TRPM4, RNASEK, TM7SF2, AWAT2, APBB1IP, CD164, HSPB8, PLK3, RAB1B, SLC41A3, CAPG, ATP5F1A, GHR, CLIP3, SLC48A1, IFITM1, EFNA4, IGLON5, DAZAP2, COA6, SURF4, ST6GALNAC4, NDN, DEF8, HSPB2, PEX13, GSTT1, HMCN2, AOC1, SMIM26, SAMD14, FHL2, HECTD3, PGAP1, REX1BD, SLC22A2, MAP1S, RPL8, TUFM, FBXO6, H2BC21, NXN, RENBP, EEF1AKMT4, CHP1, MXRA8, H3C15, MRPS34, CTDSP1, PYGO2, PLSCR1, TAX1BP3, TNS2, PEMT, TMUB1, WDR6, MICALL2, COPZ1, TGFB1, SMIM12, STK11IP, IBA57, PSEN2, DUSP12, CLEC11A, MRGPRD, FAM110B, PLOD1, MEN1, CRADD, DIPK1A, MRPL4, MRGPRF, SYNGR1, B3GALT4, CD74, BCAT2, ZDHHC4, TMEM14C, PLPP1, MERTK, UBE2V1, ZC3HC1, SERPINI1, RTL8B, VAT1, URGCP, EPHX1, TRPM5, PADI2, RFLNB, CNIH1, TREX1, LARP6, RHPN1, UBE2L6, TRIM32, TBC1D13, CCDC194, GABARAP, GLIPR2, MRPL36, COL6A2, MOCS1, RNF114, LRIG1, SF3A2, TBCC, PDE1B, TMEM9, IL16, TSEN34, RPLP0, TTC36, PLOD3, ZXDA, ZC3H12A, FBLN1, SBK1, TMEM177, LRRN4CL, RNF115, MAPKAPK2, WDR45B, CTF1, NR1H2, AKT1, GSTM1, KLHL21, DPM3, SMPD2, NDUFC1, AURKAIP1, H4C8, GCHFR, WTIP, FAM171A2, SPIB, NDUFA6, ATP8B3, WDR93, GLB1, GOT2, NOS1, EXOSC4, FAM53A, RPL18, CMTM3, HACL2, CLDN9, UCKL1, C8G, PHF5A, TSPO, ADPRH, OLFML3, PLSCR3, MMP2, ACOX2, PAOX, TMEM219, CSRNP1, HSPBP1, BCKDK, KYAT3, PMEL, COQ10B, GAA, RNF187, PTCH2, SLC22A1, ARHGAP22, PIGC, TMEM242, HMOX1, MARCHF8, NPR1, PDCD2L, RBM15B, CORO2B, TWF2, TEX264, GATD1, TDRP, MAD2L1BP, PLAC8, COMTD1, RAB20, TBXA2R, TMEM120A, TMEM134, KLHL36, EVA1B, NME3, TOMM7, FOXD2, MPND, PDZK1IP1, TTLL12, SLC10A3, ALKBH7, MRPS14, STEAP3, RPS14, SVBP, CLN8, DUS3L, PNRC1, ACVRL1, RAP1GAP2, CACNA1A, TMEM119, RAB3D, SACK1H, TKFC, SYNPO2, SLC49A4, DUOX1, CFAP300, ITGBL1, MOB3A, APBB1, MAP1LC3B, ATP6V0A4, PCDHGC3, CEBPB, CACNB3, FANCF, AP2S1, LIPE, STEAP4, GRTP1, DYNC2I2, DUSP28, ASAH1, NAGA, DYRK1B, GIPC2, AK3, MLYCD, HDAC11, PHF23, TUSC1, TMEM14A, SLC40A1, P2RX4, ADCK2, TMED1, COQ6, TOMM22, RPSA, SDHD, LITAF, TMEM198, DEXI, KRTCAP2, THOP1, H2AC25, GDF5, YIF1B, MMP3, SLC39A3, TM2D2, STRADB, IL33R, FAAP100, RCHY1, PLA2G6, MMP10, STAP2, UBXN6, TGIF2, GLRX, TPRG1L, LRWD1, INSL6, SMIM19, TFEB, SPHK1, CDC42EP1, SCAMP2, GPR153, RPL18A, PPP1R35, CMKLR1, PLEKHF1, MTURN, KCTD10, SEMA6C, H1-3, JAM2, GFRA1, CCN5, ELK1, SESN1, ATP6V1A, HBP1, SLC35H1, GDPD1, ARF4, NME4, PXYLP1, FMOD, THEM6, DNAJB9, NADK, ASCC1, FBXO4, ATP5F1D, GGH, PSMB8, SLC35F6, EDEM2, RPS13, BPHL, CXCL16, DUSP2, FIS1, NTN3, LRRC75A, PLEKHB2, MAFA, TAP1, TSC22D4, HMGA1, CHIC2, RAB3IL1, APBA3, CHCHD6, SDC1, CCND3, WWOX, HOXD8, DCAKD, EIF3K, IPO4, DTX4, CLN5, FAM20C, ATF5, MEIS3, PTRH1, LRRC46, TMEM202, GP5, OXA1L, EMILIN1, ABHD14B, PMM1, SOD1, PI16, CDC42EP5, ABCA9, PAXX, IGFBP6, SYS1, SHLD1, MAF1, ZNF319, AZIN2, TRIQK, ANAPC2, GSTM5, PIGP, PLTP, MVB12A, TMEM179B, SSR4, DNAJB1, SIRT3, METRN, KYAT1, MTARC2, CD320, HM13, LAMTOR4, SMIM20, PYGB, FGD2, IGFBP4, SELENBP1, MYL6B, CLPTM1, MRPL38, SCO2, HEBP1, GRINA, PGD, ITGB4, ERCC1, MEGF6, RNH1, ANO10, TEF, DPEP1, DAD1, SLC38A12, STARD3, GLMP, PTGFRN, RHOB, PCDHGA3, TYSND1, HSD17B8, ALOX5AP, YPEL3, SMIM14, BTBD2, CEBPD, JUND, ITM2B, SUGCT, SSBP4, EPDR1, GPAA1, CAPN6, PHLDA3, QDPR, MAN2B2, TPP1, NOP9, ZBTB3, GARIN5A, ADGRB2, SAA1, KLHL30, UCP2, TAF11, PTGIS, NPHS1, LAPTM4A, TMEM158, INAFM1, NID2, TRAPPC9, SLC66A2, PHETA1, PTGES2, ACTG1, ATP6V1G1, NUDT22, PHF13, POLL, VPS18, LCMT2, TCTN2, COL5A1, ICAM5, ATP5F1E, MGAT4B, PEBP1, EPHB4, CNDP2, MARVELD1, TRMT1, IL4R, TRPV1, CMTM5, SSH3, MXD4, CCDC183, ECH1, MAD2L2, WRAP73, VEGFB, IFI27, LRP10, MVP, PEX19, KCNAB2, PLEKHJ1, NR1H3, PAM16, DYM, PRCD, BDH2, PLA2G15, TMEM143, RTL8A, EDA, HPS1, WDR27, UBL7, ZFPM1, METRNL, CARHSP1, DEDD2, SRF, LAMTOR5, ALDH16A1, MOSPD1, CAMK2A, ORAI2, EHD2, SLC9A9, SGCA, AP5B1, CTNS, TRIM47, FEM1A, SEC61B, S100G, SH2B2, MMD, GSTO1, TRIP6, ADAMTS7, ADAMTSL5, TSPAN12, ACAD11, MAPK3, GIPC1, MFGE8, PGLS, CNPPD1, MGST1, THAP3, MRPS23, AIG1, MAZ, TSPAN3, RND2, COXFA4L2, RCE1, CCDC22, ETHE1, PRKAR1B, TPRN, JKAMP, MOCOS, GIPC3, TAP2, GPX7, FKBP14, ZNF496, KPTN, CUTA, PTPN23, NAPSA, SEC22A, CD82, FAM174C, RABAC1, DGAT1, UROD, LRRC61, VWA5A, LAPTM4B, ZNF423, DMRTA2, CCL8, HSCB, DIPK1B, IER3, ADCK5, CTSH, SRPX2, TEAD2, FRMD8, TMEM179, TRAPPC2L, MON1A, ISYNA1, TMEM38A, COLQ, DERA, SYTL1, STOM, NSMCE1, DDT, PEX11B, IL17RC, GSTM2, DNM1, POLR1C, SLC51A, MMP8, TLNRD1, PHYHD1, POMGNT2, CLPTM1L, CFAP410, PHLDB1, CHADL, DCTN3, DNPEP, AUP1, EXOC3L1, TGFB1I1, NREP, TBC1D22A, OPN3, ABHD16A, TMBIM4, BBLN, TLE5, PLD3, PLEKHO2, ZC3H3, DPP3, EIF1, PLSCR4, GPR19, TMEM231, TUBB2B, SPPL2B, PGAP2, PRSS16, MAP2K2, MPZL3, B4GALT2, ASPN, DHRS11, MUL1, FAABTP, VKORC1, RNF11, TMEM176A, PRRG2, PRMT6, TNFSF12, MYPOP, MIF4GD, DYNLL1, SLC27A4, ABHD8, HIGD2A, KLC3, SLC5A6, UNC45B, RIOX1, EIF3F, RPS9, ABTB1, C12orf57, ABHD14A, ORAI1, B3GNT2, KDELR1, RCAN1, DBN1, CPA1, TNKS2, MCRS1, TMEM258, NME7, WDR83OS, SLC39A4, ESYT1, NEURL3, RPS10, XBP1, MSLN, UQCRC1, CRYZ, CBR3, JUP, TST, SLC38A7, CIAO1, BORCS8, TMEM64, GNPDA1, CTXN1, SHF, PNPO, HS1BP3, ARAP1, GPHA2, MOCS3, AKT1S1, FBXL6, LIPT2, CIB2, ITPKB, ATG2A, ELOVL1, PIGX, CSRP2, UBIAD1, BGN, SELENOK, TSPAN11, BHLHE40, CPT2, PNPLA7, IP6K1, TMEM168, PSKH1, UNC93B1, ST6GALNAC6, MEPCE, ECHDC3, CRTC1, NDUFAF8, TCN2, FBXL15, AEBP1, MANBA, LSM1, KCTD17, GSTO2, ADI1, FGFBP1, SAYSD1, SCAMP3, WBP1, DDAH2, BET1L, TBC1D25, PPFIA3, CNBD2, CCT4, HSPA1B, TMEM53, SLC46A1, SCAND1, HOMER3, SNX22, NUDT16L1, DACT1, SLC2A6, HPS6, STIMATE, MDFI, LEPROT, GPR137, ATP6V0E1, NDUFB11, SHISA5, EDIL3, RCAN3, ATRAID, UNC119, FOXO6, ABCB8, FOLR1, COX5A, NUBPL, HSD17B14, PCDHB11, GRIK5, CYSTM1, COL6A1, TMEM59, IP6K3, ZSWIM1, PNP, MFSD11, CD14, COTL1, SLC75A1, COMMD5, TSPAN17, TMEM98, SLC35F5, LDAF1, TMEM256, TYMP, DPT, AXL, PLPP2, PEF1, LLGL2, TEAD3, SLC25A1, SLC36A1, NUDT14, ATG13, GNG7, RPL27, PPBP, ALDH3B1, RHOG, ROPN1L, HINT3, MRPS16, AGT, HDAC5, FOXO4, ABHD15, DNAL4, SLC67A2, ANKRD9, FANCE, SPIN4, DNAJC12, SPTLC1, BCL2L11, FBXL8, SNAPC2, GTF2H4, CUEDC2, DPH1, PPT2, NAXE, IRF2BP1, MIEN1, CFB, FTL, STRA6, SH3TC1, NEIL1, IL34, HPDL, GPR180, SCAF1, PDLIM2, SCN10A, SLC2A13, SLC25A10, ATP6V0D1, KLHL24, LYPLAL1, SORCS2, UPK3BL1, TRMT112, RNPEP, INO80B, ACD, MCRIP1, SDSL, CDC42EP2, DMAC2, IL3RA, UNC119B, SELENON, NDUFA13, SLC5A5, POLD4, FXYD1, PRDX4, GNS, TMED3, HYI, BCL9L, TSPAN4, MLANA, MROH1, PGPEP1, H1-2, CHTF8, MRPS24, TBCD, DERPC, KDM4B, LAMTOR1, PCDHGA6, LZTS2, PARD6A, SERP1, PORCN, CLDN2, ATP6V1B2, SDHAF1, EMC6, MED30, THAP7, ANTKMT, ZMIZ2, DLGAP2, KLF2, SERTAD1, ZSWIM7, ITGA11, FCSK, P2RY6, CDC34, MGAT1, GFER, ANGPT4, ZYX, COX8A, PCDHGA9, TRNP1, ENG, CHCHD2, NIP7, SDCBP, WNT9A, UBALD1, DMWD, MYO7A, TMEM208, FAAP20, VPS52, IFITM2, DUOXA1, ATP6V0C, PEPD, COMMD2, ARPC4, ADAMTS15, RELB, SPHK2, UQCC5, OVCA2, CCL17, NFKBIL1, FAM43A, FAM89B, GAMT, RPL10, TUSC3, FLCN, LENG9, AP2A1, ATP5MC3, PALM, RASL12, UPP1, CLTA, RTN2, SFXN3, GNB2, GABARAPL2, AP5S1, HIC1, SLC15A4, VASP, DOK1, PKN1, FBXW8, CCN2, TMEM147, RNF166, RHOD, PEX6, MRPL10, PHAF1, TIMM29, QTRT1, ASS1, BCS1L, CCNI, HHAT, OAZ1, CRLF2, IFI30, SQSTM1, SLC7A7, ABCG2, TMEM150A, TMEM60, ZNF219, IMMP1L, ABHD17A, MTO1, ALDH3A1, MRM2, IFT27, NKIRAS2, YIF1A, STX11, RXRA, SDF2L1, RNPEPL1, JOSD2, TPRA1, POP7, MTCH1, TMEM204, NUDT15, OPLAH, CD300LB, TPGS1, DOHH, RELA, DTX2, UNC50, MCAT, DXO, FMO5, MED16, ST3GAL4, DEPP1, TZMP1, DERL1, UAP1L1, CLCN7, NYNRIN, SALL2, HMGCL, PDGFB, YPEL1, HES6, COX14, POLR2G, VGF, CPT1A, SGPP1, GPX4, PTDSS1, SLC9A6, RDH10, PLAAT3, NEDD9, VPS51, LIPA, AMDHD2, YIPF4, HSD11B1, MYMX, CSDC2, TLR2, PRR5, CRTC3, CLP1, LIX1L, TCP11L2, FCHSD1, THAP4, TMEM223, TMEM216, TOR2A, PXN, H3-3B, NAPRT, NIBAN2, MAN2B1, CNNM2, PRDX3, MAP2K5, ZNHIT2, NAGPA, OSR2, SERPINF1, INKA1, ABHD4, NTPCR, TMEM205, HOXD9, BTG1, B9D2, BORCS6, NPAS1, MPV17L2, DSEL, PAQR8, SRP9, C1QTNF5, MCRIP2, PPP1R3E, DPP7, RUSC1, COL11A1, TMEM203, SURF1, GRN, ELMO1, KCNK3, ACTR1A, KLHL22, BOD1, FCGRT, SPR, ABLIM2, ATP13A2, PATZ1, SGSM3, BAD, HLX, SIX5, KCTD14, NUDT18, CSK, CCDC85B, SNIP1, CTDNEP1, LYSET, POGLUT1, VPS26C, ARHGEF10L, PIGS, DGUOK, GM2A, CRLF1, TMEM50A, SOHLH2, TMEM9B, CYGB, PRSS36, H2AC19, HSPA12B, SLC17A9, SLC66A1, LYPLA2, ALDH4A1, ALKBH2, FMC1, SLC45A4, CAMK2N2, MUS81, LCMT1, LRRC47, ADAM15, LRFN3, SLC30A6, AP1M1, CTSD, ZBTB22, ASPSCR1, PIK3R2, CTNNB1, UBTD1, RIT1, PRKRA, TBC1D10A, CALHM2, RGL3, ABCD1, NDUFAF3, BTD, SLC25A29, RTL8C, UBAC2, ATP1A3, R3HDM4, NINJ1, MRPL53, YDJC, PKDCC, BCAS3, PIK3IP1, ADCY7, CEBPA, H2AC6, ZFPL1, PRDX6, PTH1R, HINT2, NFKB2, YIPF3, GP1BB, TBC1D10C, DBNDD2, RETREG2, ZBTB45, OAZ2, RPS6KA4, SLC2A8, RFNG, MRPL2, FBXO2, NDUFS2, FMNL3, SIRT2, ANGPTL4, RXRB, SLC35E4, PRAM1, RRP7A, HSPA1A, ANKRD13B, IAH1, PAQR7, ACOT1, BLOC1S4, FAM20A, GEMIN7, PGAP6, PPP1CA, MRPS12, ENTPD2, CDKN2C, RAB4A, HDHD3, CMPK1, SEMA5A, PSMB4, MAPK8IP1, PCBP1, THAP11, CACNB2, SLC25A34

Column: PTR-40-6154-s001.xlsx-Sheet1-Unnamed_27
Genes (2102): MAGI1, ALS2CL, PPIG, SNRPD1, CRCP, LMO7, CASP4, ZFHX4, MAD1L1, HOXC13, OAZ3, PSMC6, FBF1, NOLC1, MTMR7, DACH2, HDAC1, ACBD3, JARID2, POLH, ZC3H18, ATAD2B, REV1, PTPN13, PAPPA2, TEC, CENPQ, PHLDB2, CATIP, COX20, HELLS, ID2, FAM193B, RPGR, CYP27B1, SYT12, HAUS6, TAF1A, USP48, NIN, RIOK1, LARP4B, MTCP1, DEPDC1B, PRP4K, KIF18B, RAET1E, NECAB3, CCDC82, INO80, KIF21A, DNAJC7, IL18BP, SWAP70, SNRNP70, TRIM24, SKA1, LARP1, STK10, GOLM1, PARPBP, CD93, LACTB, TRIM56, RAPGEF5, IQGAP3, CCDC171, SSB, G2E3, WDR3, NCAPH, PPP2R3A, ZFR, ESCO2, ITSN2, SPATA33, CENPE, GPR137C, NLRP2, PDE4B, SOX11, RAI14, ECT2, BRPF1, CDSN, RSRC2, KCNN3, PPID, GPR68, IQANK1, MRGBP, SF3A3, PITPNB, PHF20, CD44, EIF2S2, PIPOX, FOXM1, OSTN, KIF2C, CEP135, RALGPS2, CFAP161, PA2G4, APOB, EIF2AK2, GLIS3, HEATR3, GNL2, CTTN, ADAMTS9, PPIL4, ZC3H11A, YLPM1, TNRC6C, PURA, PEAK1, NCAM1, ATRX, DDR2, SMARCC1, CDCA8, ZMAT1, ACRBP, SEC62, TNRC6B, BPTF, GMNN, APLN, CEP120, FAM50A, HMGB2, TASOR, TTYH1, DNTTIP2, PARP8, DYNC2H1, PKD2L2, MUC2, ARHGAP33, HAUS5, CARF, NUCB2, UHRF1, MBD5, CACYBP, USP8, KLF7, CLN3, NAALADL1, CAMSAP2, MTREX, BRWD3, RRBP1, INCENP, AHR, CLASP2, GPATCH2, NCAPG2, HASPIN, HOXA6, ARFGEF1, SYTL2, PPARGC1A, COL12A1, TGS1, UBN2, ITGA1, BAZ1A, RRP1, ACIN1, POP1, SLC7A1, INSR, CENPI, ETV5, RDX, CKAP2L, ARMCX4, STK3, ADAM12, MICU3, HARS1, P4HA3, NUCKS1, RBBP8, GINS1, ZPR1, SLF1, SLC4A1AP, PEG3, GREM1, TUT4, RACGAP1, GTF2F1, GPR162, GLMN, AKAP8, SPACA6, SRSF11, GLP2R, PFAS, DDX18, SLC27A3, RYR1, GOLIM4, NKAP, GNL3, PPP1R1B, DIXDC1, UPRT, ZFC3H1, DENND2D, DOCK7, NMT2, FANCM, PDS5B, ERO1A, DNM1L, DHX29, RAD51AP1, MED4, PTN, ZBTB18, RND1, RUFY3, KIF18A, FILIP1L, ERBIN, KIF21B, PCM1, SH3RF3, GRHL2, GCC2, KIF15, MYOM1, TUBE1, SLC1A2, NBN, USP45, SMARCA5, LARP7, SHANK2, CCAR1, CWC15, TRPM6, HOMER1, DDX42, PHF20L1, NVL, KMT5A, DIAPH3, CASP8AP2, ARHGAP19, HIVEP3, USP16, MAP3K1, CDK11B, CHKA, CHD2, DDX10, ANXA1, STXBP5, GPR35, WDR38, SRGAP1, BDP1, AKAP12, NRGN, SMARCA2, NKTR, NOP14, PAXBP1, SLC35G2, GABPB2, PIN4, SMG7, SNAPC3, CFAP69, UBR5, SLC24A5, NARS1, IFIT1, PPL, GPBP1L1, SLC25A37, REST, DDIT3, NEK1, GCFC2, YJU2B, AFG2B, AOC2, HVCN1, NEK2, SMC1A, DPH5, MPHOSPH8, CCDC9B, RECQL4, RAC3, DDX60, USP31, RLF, RSL1D1, DDX55, SMC5, FNBP1, C4B, SCAPER, RBM26, CLK1, KIZ, SBNO1, CEP290, PUS3, NAPB, UBR3, IFT57, ALDH1A1, SEPTIN11, CDNF, IL15RA, PARP14, NOG, KIF6, GSAP, CCDC112, KRR1, SOS2, CHM, SNAPC4, SLMAP, FTSJ3, DNAJC9, AGO3, LMOD1, HAUS3, PWWP3B, GBP6, ZC3H6, TCAF1, ORC6, NSFL1C, ICE1, CCP110, NEK4, NCKAP5, EFCAB8, MICAL3, RBIS, FNBP1L, PLEKHA5, IMMT, RNF20, PLCXD2, SMAD9, IKBKB, NEMP2, LCORL, ANKRD49, ELL2, RTEL1, SLC16A6, CHD5, PBRM1, LARP4, RPGRIP1, SLC18A2, CTR9, SKA3, FBXO48, CHN2, FKTN, PTX3, GLI1, ENOX2, GASK1B, TMEM132B, OFD1, FGF7, CKAP2, TTC3, TRIM71, AVIL, STX1B, BRD3, TMEM154, INPP1, CLCF1, RBM41, FBXO5, RBM45, CCNF, NUFIP1, STAMBPL1, IKBIP, PWWP2A, ANKLE2, TAF15, ZWILCH, CEP63, CENPC, SUV39H2, SDAD1, BLM, RSF1, SLU7, PHYHIPL, LVRN, RSRC1, TTC14, TNMD, UBE2T, LIN28B, TRO, USP32, EGF, CETN3, STC2, ABI3BP, LPL, EPB41L2, ERCC6L2, PRR11, ADAMTS5, SNCG, ZBED6, MSANTD1, PRRC2C, CDR2, SH3KBP1, MTDH, FIP1L1, CPT1B, STX18, EPAS1, POLE3, DEK, ZRANB2, CYP11B1, RBM5, BAZ1B, TTK, WDHD1, DENR, CXCL10, SFMBT2, CCL25, DTL, SPC24, SYNGR4, GJB5, EIF4G3, SERPINC1, CSPP1, CCNL2, AKAP5, LIG1, SLC25A27, GOLGA4, GADD45G, ANKRD23, DDX21, VWA1, SEC24A, STK38L, KRT13, CKAP5, RUNX1T1, RNF214, GAB3, ORC1, CRELD1, TTC39B, RGS5, RBM20, DNAJC8, MAP3K5, IKZF2, NRXN2, CFAP210, SLC9A5, AGER, ATP2B1, PASK, CHML, SLX4, GBP3, MTX3, ARHGEF5, MYO19, NSL1, TGFBR3L, STC1, CENPU, TRPS1, MCM3, BDNF, ORM2, ADCY3, HSPD1, CYP2S1, PRUNE2, TNNI3, PTK2, PRICKLE2, GPBP1, CCDC62, NOP56, IQCB1, DQX1, ADAM22, DCAF17, GATA3, CDK12, RB1CC1, PBK, SAMD4A, PLA2G4C, MCM5, GKAP1, ALG13, DDX52, HSPA9, LRRC55, CAPS2, NAV2, IFT74, NSA2, QSER1, CRIP2, CALD1, PHF21A, PPP1R21, MAGI3, KDM4C, NUP210L, SAFB2, MSH3, CPLX2, HMGXB4, UGT1A1, HMGN5, CHMP4C, GGA3, AHI1, CWC27, MNS1, COL28A1, HLTF, SEMA3C, MGA, ARHGAP18, IFT38, PERM1, PALB2, NAA15, TXNRD1, TRAIP, HMGA2, PPIP5K2, DLGAP5, ACBD5, FER, RANBP2, CCDC93, CCDC18, RUFY1, PAPOLA, HMGB3, RANBP3L, ABCA4, LRRC8A, MAK16, WFDC12, PKD2, CEP295, FUBP1, CARMIL1, COLEC12, CCNT2, THSD7A, DGKH, SNX32, FAM135A, MSS51, ORC2, KRT76, BAZ2A, PKP4, MRPS31, BCLAF1, TASOR2, CENATAC, SYNE1, SYNE4, TOM1L1, MTRES1, IFITM5, ITPRIPL1, HMMR, CEP350, CHD9, NFATC2IP, ARL14EP, ST13, LMTK3, ZKSCAN1, ATAD2, ISM1, EBF1, EMSY, BCDIN3D, WAPL, MTHFD2, MDN1, PLEKHH2, HOXD4, KALRN, DRC4, CCDC30, VPS54, RMI2, MALT1, DNAH17, KHDC4, KIF14, PALM3, GBP4, HEMK2, RSBN1L, LCA5, TRIM39, PDE1C, SERAC1, SNRNP35, SMC6, ZNF318, PHF3, PPEF1, KNTC1, SLCO3A1, BRCA2, TOGARAM1, TINCR, CFAP36, MRPL33, BRIP1, TAOK1, LRRFIP2, RSRP1, AURKB, IRAG1, HNRNPUL2, BRICD5, TLR1, DMKN, MCM8, PRR33, MDC1, SPRR2B, LRCH2, ASAH2, MLKL, CEP83, ANK2, APOL6, ADAMTS16, SET, PARVG, CCDC88A, PRPF38B, CD38, GNPTAB, RAI1, HERC2, KTN1, ITPR1, BMS1, RALGAPA2, PIBF1, GATC, AGTPBP1, DCLRE1C, KRCC1, POLK, ARHGEF12, PRPF3, BMAL2, TAF1D, CDC45, CEP78, SDCBP2, TEAD1, BOD1L1, CYP46A1, LOXL4, CYB5R1, XRCC3, HYCC2, CHD1, LSG1, OPA1, GPATCH4, SUGP2, TARS1, CCDC66, MYH9, KIF5C, UFL1, LIPG, CEP95, ISG20, DHX9, CWC22, SOS1, SKA2, MYH10, CREB5, RPF2, KIF20B, BTBD6, MCF2L, ANK3, DNAJC2, LMNB1, SS18, ACSL4, GREM2, SYNM, BARD1, SWT1, AUNIP, HSPA4L, HECTD4, UTP25, SETX, SRRT, CDCA5, MASP2, OGT, STK39, KIF20A, MIA2, MLLT10, PTGS2, UGGT2, SEC31B, VPS13A, EXOC4, SH3RF2, DDIAS, PGBD1, NUP88, MCC, RHBDL1, FANCI, UCHL3, GNGT2, MYO9A, ASCC3, SMC4, PRDM9, UTP14A, RALGAPA1, MREG, CABP4, EIF3C, CHIC1, CDKAL1, ZBTB20, SHCBP1, F8, WWC1, CNTLN, RPL21, SGO1, PLP1, MTUS1, EWSR1, MASTL, INPP4A, KIF22, AKAP6, MACF1, PARP2, RBM6, DIS3, KANK1, HOOK3, GBP7, HOXA3, STX17, KIF16B, ANKRD35, PRKDC, MAP3K20, PER3, MRTFB, MYO7B, CDK5RAP2, PPP1R12A, KAT6B, PDE8A, YTHDC1, PYGM, BTAF1, CD46, CDKN3, NPFF, ANKRD12, KMT5B, ANKRD17, HNRNPR, DICER1, MAP3K15, ILF2, FYB1, ODF2L, CEP85, RBMS1, CFAP46, AIF1, PGGT1B, PCLAF, SCFD1, SLTM, BTBD8, LRRK2, MYBL2, KLF4, CD53, PAXIP1, INPP5B, BORA, BRAF, NCOA7, ARGLU1, MFSD2B, CYFIP2, MPHOSPH10, CASK, PPHLN1, RAD54B, EPB41L5, FAM162A, TAGAP, ATP10A, RPS24, ERC1, KIF23, PSMD12, CDKL3, TOP2A, BCLAF3, SREK1IP1, TCF20, N4BP2L2, CENPF, PSMC1, ICE2, PABPN1, MOB3C, COPS2, MSI2, ELMO3, IL1A, SAMD9L, RBM39, EEA1, GSPT1, ROCK1, TROAP, UTP14C, ASAP2, PDE1A, KRIT1, AEBP2, NSMCE2, CHAF1A, CCND1, NOL8, TBX15, B3GAT2, DONSON, EXOSC8, PTGIR, PUS7, CMYA5, POGK, FGD6, ARMCX1, FRA10AC1, GPR75, PCDHGC5, MPHOSPH9, ASPM, MSN, NUCLEOLIN, NSD2, NUP133, GOLGA3, DOT1L, CENPK, KIF2A, RABGAP1, WT1, BSCL2, SKIC3, EXOSC2, ZFP28, HIVEP1, DBT, SAFB, LZTFL1, ALKBH1, TMED5, EPRS1, CENPS, NET1, MRPL47, FLT1, THOC2, PDAP1, SFXN2, CAMK1D, TRIM43B, FANCB, MRPL42, IFT54, AXDND1, ERICH1, CUL4A, LSS, ALCAM, SON, KMT2D, TIMELESS, NSRP1, EPHA4, HDLBP, MAMLD1, MAML2, DDX46, UPF3A, HERC1, SPC25, MATR3, PKNOX2, CENPN, E2F8, FAM161B, KIN, BCL6, ATM, UTRN, KIF24, GRAMD1B, GOLGB1, PHF10, CCND2, SRP72, UCHL5, ZSWIM9, TCP11X2, CCDC191, PNISR, RPL4, CCDC77, RGS11, KAT6A, GDF11, BCL2, R3HDM1, ADRA2A, KRT10, YTHDC2, WDR75, BUB1B, VRK1, PTCD3, KNOP1, CCL20, CDCA3, DDX11, PARP1, NCAPD2, DNAH6, LAMB1, RNF111, ZKSCAN3, GPATCH11, MLLT3, PMS1, BCAT1, TIMM9, SLFN5, MRPL1, ZHX1, RRM2, MAP4K4, NEMP1, TOP1, FNBP4, ZDHHC21, NFIB, POLQ, MARK1, AHNAK, WAC, ELOA, CCDC89, POLR3G, ZRSR2, NFAT5, CFP, RSAD2, RFX3, CCDC137, ODR4, NOC3L, TAF1, FUS, QRICH1, MAMDC4, UACA, EFCAB3, CEMIP2, KIF11, POLA1, ABCC5, RALBP1, HIPK2, CEP72, PRG4, SLC60A1, RASSF2, MYEF2, ACACA, DPF1, SERBP1, FANCA, RECQL, EXO1, PNPT1, PPM1K, KPNB1, PNMA1, ELFN1, PPP4R3A, ANKRD1, BBX, BAIAP2L1, AIFM1, CDK6, ENOX1, JAG1, TXLNG, HAS3, ZC3H7A, VCAN, ADAM33, REV3L, ERCC6L, EMILIN2, ATR, TEKT2, GSTA3, SRCAP, NUSAP1, EML4, TMEM170A, ETV1, CDC25C, LSMEM2, ZFHX3, RPL35, NEIL3, DNHD1, GCLC, EFNA5, ARL13B, SPTBN1, TNFRSF18, CSGALNACT1, KLF5, SMARCC2, ALPK1, SRFBP1, USF3, RAD18, PAF1, TACC1, EIF3A, ATF2, AP3M1, ANKRD11, ERCC5, EID3, ZEB2, RMI1, COX7B, TPM4, CHD6, MX2, UNC13C, LRRFIP1, ING5, CCNB1, NUF2, SACS, LENG8, IMPACT, CFAP100, ITGB3BP, YEATS2, PRELID2, TCF19, P2RX3, MPDZ, ACKR5, MTR, OGA, FRMD4A, HNRNPA2B1, ALYREF, EFL1, SGCD, SIMC1, ZFP90, ARHGAP4, RAPH1, SORBS2, LIMA1, EPS8, DIAPH2, PIF1, CEP70, CEP170, TTF2, FER1L6, AMN1, CCNL1, FAM133B, KLK6, PPWD1, MTIF2, ARHGAP11A, ULK3, HTRA4, SMCHD1, LRRC71, CEP85L, RNF6, SYNE2, SNW1, F5, HK2, STAT1, GTSE1, SERPINB8, CCDC169, INTS12, MYO10, CDCA2, DHX36, EMC2, RBMX, FOSL1, YOD1, ZCWPW1, RPAP3, ETAA1, SEPTIN7, HMGB1, TAOK3, LTO1, UTP20, KDM6B, OSGEPL1, NCAPG, HRH1, ODF2, MND1, WNK3, PSPC1, KRT19, KIF5A, TAF3, RPL17, ZBTB11, MYO1B, CDC5L, MYSM1, PLA2G4B, DNAJC21, NXF3, DOCK11, AKAP9, PRPF40B, EXOC1, HNRNPDL, MT-ATP8, LIME1, ARPC1B, ZSCAN30, NAV3, SBF2, TDRD3, RABEP1, TRPM3, TIMM44, LIG4, KANSL1, NBR1, PIK3C2A, CEP162, IZUMO4, MT-ND2, ZFP57, PIDD1, THOC1, MAP1B, CCDC80, UBXN4, FANCD2, MACO1, PCF11, LLPH, STARD6, NPPB, CIP2A, SPATA1, MAP2, NKAPD1, CDCA7L, COL20A1, RANBP1, GAS2L3, PRC1, CIT, CBX1, ATXN7, STON2, UTP3, SAXO6, GNAL, RBM27, BBS4, MRNIP, POP4, EFCAB7, LTV1, PLCB4, DLX1, ERICH3, GDPD3, PNRC2, CENPA, DAAM1, TRAF1, ANKHD1, TPPP3, KRI1, SENP6, CDC42BPA, MX1, ANLN, TTLL4, C4A, KIDINS220, LPIN2, BRWD1, MAPK12, TSPYL2, THPO, LARS1, BIRC5, PTPRJ, OIP5, FCHO2, MARF1, SH2D5, CPAP, CEACAM1, ENTR1, NTRK3, YPEL4, HAUS7, HTATSF1, EFCAB11, LPIN1, CCNA2, FNDC1, TAX1BP1, EEIG2, PALS1, THUMPD3, AKAP13, NCOA6, GNAQ, ZEB1, PINX1, MAP9, NUFIP2, EFNB3, PRKCA, SNRPA1, RAD54L, NMNAT1, ATXN7L1, SIN3A, EPB41, GON4L, MYCBP2, TRIM44, CDH2, GUF1, WWP1, ABCF1, TRMT13, BUB1, LTBP1, PLK4, MITD1, AP1S3, PPM1E, RPS6, BBS7, CHEK1, VEGFA, KIF3A, ZMYND11, SRSF5, NEK10, THRAP3, MAP4, E2F7, ESPL1, ARHGAP21, DRP2, CDC27, POLD3, POLE, NFE2L2, TBK1, CENPH, RAD50, EP400, GARIN1A, BBOF1, CCDC17, NAA16, PTPN12, RRP1B, ZFP14, HNRNPA3, BEND6, RNF32, TYW5, TRIP11, ERLEC1, ZAN, ZNHIT6, PRKCG, ANKRD16, CEP112, RADX, METTL14, TMF1, STIP1, WDR76, FES, CFAP251, ZC3H13, FKBP3, ABRAXAS1, HERC6, DEPDC1, PRPF40A, SPECC1, NPM1, CWF19L2, KIF5B, STXBP4, STX1A, ZBTB38, NFATC2, PHF21B, ARHGAP26, TECPR2, TCN1, PITRM1, SP4, YWHAZ, TRAPPC14, NOL7, NIPBL, SDCCAG8, PRDM10, IARS1, HNRNPH3, PDE4DIP, SETD2, EFCAB14, FAM124A, KNSTRN, CAPRIN2, SLIT2, TLK2, CLASRP, TPX2, DBF4, MED13L, FHL1, CHEK2, CFDP1, RUBCNL, TBX3, TBX6, TOPORS, ADGRL1, STX16, SHOX2, PRR22, PSMD1, LCA5L, BRIX1, STIL, CD24, ADAMTS1, LRRC45, SPICE1, WDR43, RFC1, BST1, MELK, TYMS, DNAJC13, ACSL3, GALNT15, UBTF, EPB41L3, CREBBP, SMC3, TERT, FAT1, EDRF1, CKLF, KIF4A, ARHGEF3, FAM114A1, ANK1, CTNNAL1, RNASEH2B, CUL3, RBM33, NCBP2, TRAF3IP3, AURKA, ZNF445, FMR1, RAPGEF6, CUL1, CLOCK, RORA, ONECUT2, ARID4B, UBE2V2, SPARCL1, MTFR2, RNF213, ECSCR, USP24, ITSN1, ZSCAN26, NUP98, NR2F2, PAX8, CLEC2D, CLMP, HNRNPH1, GGNBP2, POLN, TRPV3, ALDH1L2, XK, FBXO11, ARID4A, TEX9, RASA1, MCM10, CCDC138, TOP2B, SOAT2, FYCO1, ANKRD26, AQP5, EVI5, USP53, NRBP2, FMN1, PAN3, ASAP1, PEG10, ITPR2, NIBAN3, DNASE1L2, GORAB, ING2, PLB1, ZNF292, HSP90AA1, SMARCAD1, CFAP97, PARG, ECPAS, ZMYM5, LUC7L2, POU2F2, ZUP1, ACAP2, GRPR, WBP4, RMND1, DNASE1, TERF1, LAT2, NKRF, ZCRB1, CRIM1, PHF14, MED1, EHMT1, SPECC1L, CHD4, SSRP1, NDE1, ACOT2, SNED1, STRBP, ZNF431, TPR, TAB2, ESF1, HNRNPM, DOCK4, BACH2, TET2, ARHGAP20, HEG1, LCP1, SPAG9, MYO5A, TTLL3, LYAR, RCCD1, CEP192, SASS6, NEB, ATP8B4, FBXW7, NES, SPRY4, OXR1, ARHGEF39, CGAS, PCYT1B, LRPAP1, PALS2, ERCC6, INO80D, FGFR1OP2, CCDC34, MXD3, HSPA4, SCAF11, YME1L1, RUFY2, RCC1, IK, ATAD5, NPM2, PTPN2, CCDC186, OSBPL8, PHIP, TPP2, ADGRF5, CEP128, PNN, SNAI2, GEN1, TAB3, NEXN, LGALS2, KCNAB3, RBL1, CLIP1, CP, ENPP2, SUZ12, SRPK1, CCDC141, RAB27A, OBI1, LONP1, TTC21B, SPA17, PEX1, CCNB2, MDM4, TMEM184C, GAN, USP47, CAST, UVSSA, TJP1, PRKAG3, GINS3, RBM25, HJURP, MIS18BP1, SSX2IP, GNG3, ELOVL6, PRDM5, MTBP, ZBTB37, MCAM, ZBTB1, SYN3, GXYLT1, PIK3R1, MYO1A, RAD51, RPS6KB1, FSBP, ZFP62, THRB, CNTRL, KDM5A, SP100, RMDN2, SINHCAF, NPR3, GABBR1, BRD7, POLR1G, TOPBP1, TRIT1, NUPR1, TLK1, HDX, BRMS1L, XAF1, JAK2, RAB39B, DNMT1, PKN2, KCNRG, AFAP1L1, TRIM8, CNTD1, AGGF1, TIMP3, HNRNPU, CATSPER2, AHCTF1, CEP250, KMT2E, USP37, SURF2, GJA1, PPP1R7, IFT81, UTP11, ESCO1, NPAS4, SPP1, DOCK5, LUZP1, CCDC15, BAZ2B, ZZZ3, GOLGA5, SAP25, VAMP1, REXO5, TPM2, DZIP3, KIF1B, SECISBP2, POLI, SMC2, CCDC57, BRD8, CCSAP, CCDC174, TBCE, IL6, MAPK8IP3, SLC43A3, RBM28, DST, DMTF1, NSUN2, EML5, PSCA, PRR18, GPATCH8, CDK8, PREX2, SLC1A3, INTS13, U2SURP, SRBD1, ZFP37, EIF2AK4, ABCG4, SREK1, MIPOL1, XRCC6, RICTOR, NSD3, TIPIN, DOCK1, FIGNL1, ZFP69, COL7A1, AOX1, CRYBG3, KNL1, PPP4R3B, ZRANB3, NIBAN1, SFPQ, KPNA2, RIF1, SPDL1, VPS13B, EBNA1BP2, SARNP, BIRC6, KLHDC8B, USP34, FAM76B, ZCCHC7, SHPRH, TAF5, CPLANE2, ASPH, TRIM33, TRIP13, UPF2, MBNL2, DDX27, CDH23, USO1, AMT, CEP152, HIRIP3, NCOR1, TUT7, TBC1D1, VLDLR, ADNP, ZC3H8, SRPK2, BRD9, DDX23, TMSB10, INTS6, NXF1, REXO4, CYCS, ZNF148, MTERF2, CTCF, RBBP6, UIMC1, PDCD4, CARS1, VPS13D, BRCC3, AFF4, NBEA, EIF5B, SLC7A3, HUWE1, RRP15, JMJD1C, KANSL3, HSP90B1, VPS37A, APC, MLLT11, CLSPN, GABRE, HSPH1, PAX3, NHS, NOPCHAP1, NDC80, TNFAIP3, YY2, DNAJC1, PLXNA2, CIBAR1, LAYN, GPATCH1, DZIP1, MTHFD1L, KATNAL1, EZH2, GIN1, SCAF4, CCDC14, THYN1, PROB1, CEP57L1, LRP2BP, ARHGAP5, NOVA2, MTHFD1, RESF1, NCAPD3, RNF128, PYROXD1, GRHL1, SLF2, REXO2, RTF1, CLK4, ANGPT2, CEP55, MLH3, UBASH3B, FNDC3A, TICRR, TNRC6A, PAPOLB, OVGP1, RNF168, GARIN1B, TSHZ3, MBD4, PRIM1, CEBPZ, FERMT3, UBE2K, PRKG2, GRIPAP1, LRP8, PRR14L, PPFIA1, SENP2, ZNF106, STK25, DHFR, ZGRF1, ZNRF3, CDC6, ATXN2, EHF, STIM2, PDZD8, DNAJB14, CHAC2, NMI, RASGRP3, ADAM23, KMT2C, INHBA, EHBP1, BLZF1, LARP1B, SEC63, MKI67, NPAT, SDR39U1, BBIP1, TAF4B, INTS6L, PRPF39, CDC7, IGIP, LSM12, LRRCC1, NINL, PLCB1, MMS22L, LEO1, TSC1, PPP3CA, SV2A, CEP89, RNPC3, LRRC39, R3HCC1L, ANKLE1, TNFRSF25, TRMT10B, KDM3A, CRNKL1, PDSS1, MIA3, USP1, STAT2, LRR1, LAS1L, ZC3H15, ADAMTS12, DNAJC17, BRCA1, HAS1, CUX1, KMT2A, SYCP1, LUC7L3, LPAR4, ROCK2, HINFP, PKMYT1, CCDC59, TRMT10A, EME1, SLCO2A1, TBC1D31, CRAMP1, GLCCI1, CCDC39, ENO2, PIKFYVE, KRT15, SBSN, ADGB, CARMIL2, AFDN, STYK1, CD2AP, C2CD5, KHNYN, RPGRIP1L, PDE2A, GRIA1, SNRNP48, HPF1, DSCC1, NOP58, PSIP1, CCDC167, CIART, MAP4K3, SECISBP2L, FAN1, VEPH1, SPTAN1, CATSPERD, SUCO, PSD3, NASP, DOP1A, DKC1, ZCCHC10, USP2, ALMS1, SP140, HAUS1, CPLANE1, DYNC2I1, SPON1, SCLT1, QTGAL, CEP57, MAD2L1, DIDO1, LIN54, PFKP, FAM111A, CELF3, CCNE2, TACC3, SETD5, EPB41L4A, NDUFAF2, MYBL1, EIF4ENIF1, ARHGEF6, MBD2, SFSWAP, RBM34, TPM1, CNGB1, GINS2, KRT16, PPARG, OPTN, COBLL1, FAM169A, IL18RAP, CHD8, ZCCHC18, LGALS4, SAMD5, FRG1, SHROOM4, RNF207, DENND5B, SFR1, SNAPC5, GPR17, MIS12, PDP2, E2F2, TTF1, PUM3, ACSL5, LCOR, PDS5A, SMARCA1, YBX1, UBE2C, ABHD18, AKAP8L, USP15, LRIF1, RAPGEF2, RBMX2, RAB42, EMC1, RASA2, NCOA1, PCDHGC4, UPF3B, DNA2, PCNT, CCDC122, FAM227A, PARM1, SRGAP2, MTRF1, ZKSCAN2, GOLGA1, FAM228B, NEMF, TET1, IWS1, ASXL2, PRRG4, ASH1L, SMARCE1, TCERG1, ALPL, SPATA24, GTPBP4, SRRM2, N4BP1, RAB11FIP1, RTKN2, POLE2, MYOF, GPD1, AMMECR1, TM6SF2, SH3RF1, CC2D2A, S100A7A, BUD31, NSD1, RAD51C, TIAL1, PACSIN2, LCAT, TUBB3, EP300, SEMA6A, WNK1, NNAT, KLF12, SPAG1, STARD9, MAP3K14, GDA, RPP38, MCM4, PRDM15, TMOD1, TK1, TBC1D32, PAK3, PDCD5, POLA2, GIGYF2, SLK, CLK2, SFXN5, ARHGAP27, TSHZ1, SMG1, SPAG5
